Source: Rummagene, which extracts columns of genes from supplementary tables. Genes are given as human symbols even where the study used another organism, and not in the table's order.

Genes (6): GAPDH, HIGD1A, RLF, WBP1L, POU3F1, POU2AF3
Column: ajas-31-8-1103.nxml--Symbol
Caption: were designed using Primer 5.0. All of the primers were synthesized by Shanghai Sangon (**Table 1**)  Primers for qPCR detectionmiRNA-375-RTmiRNA-375U6-RTU6GAPDHCOLCA2HIGD1APOU3F1RLFWBP1L

Paper: PMC6043431
